Paper: PMC11803405
Source: Rummagene, which extracts columns of genes from supplementary tables. Genes are given as human symbols even where the study used another organism, and not in the table's order.

Column: DataSheet1.docx-0-Antibodies
Genes (10): CD19, CD8A, IL7R, CCR7, CD38, CD4, CXCR5, CD27, CD28, ICOS
